Paper: PMC9013128 (part 2 of 4)
Source: Rummagene, which extracts columns of genes from supplementary tables. Genes are given as human symbols even where the study used another organism, and not in the table's order.

Column: NIHMS1795992-supplement-4.xlsx-SKmel147_up-dn_ATAC-assoc_TADs-SYMBOL
Caption: To address the functionality of these clusters, we divided all expressed genes in SKmel147 (**Table S3**)
Genes (1270): IGF2R SPDL1 TENT4A UBE2T TOB1 PRDX6 SMAGP SIGMAR1 EXOC6B SRA1 NAA25 RUSC1 IGFBP3 SYT1 SLFN13 ENSA TBKBP1 PTEN CEMIP2 MAML2 GABRB2 CASP2 SPRY3 ERCC6 RYR2 CDC20 ATP1B3 UROD PFKP CHP1 ERN1 ODC1 PFKFB2 DTL PCBP1 MAPK14 FJX1 TOE1 SPINDOC MTFR1L GULP1 DNAAF5 PKD1L2 NEDD9 GPRASP2 MAGEA1 MAFF ALS2CL RAB3IP MEX3A ANP32E PISD IFI6 ZNF607 PTPN9 TRIM22 SLC1A4 BICD1 GNL1 DNAJC3 DLGAP4 SPRY2 CDH4 PUS7L ACLY SKAP2 ZNF738 FLNA CYRIA SHROOM1 ATP6V0A4 FRZB ZNF648 EHHADH PRAF2 TMEM268 CD274 POLR3B KLF12 TPD52L2 KLF4 RASSF8 PGRMC1 DUSP12 POPDC3 GOT2 COMMD6 PLK1 TRAF4 THOP1 ZNF300 BTBD6 FKBP5 PAK3 ZNF681 LCMT2 RORB TTC28 ZNF439 HSPA1B CT45A3 TNFRSF11B SYTL2 GAS1 AGPAT2 NICN1 ORAI3 DBI GABRQ PIEZO1 PRXL2B FOS FOXP4 LRRC28 FBXL2 KLHL26 COPA C1orf226 RNF126 DAP3 RBBP5 SHFL RABIF CCDC122 FOXA1 ANKFN1 DECR1 MAP3K7CL CUTA NCALD TANC2 NFE2L3 NDRG4 RAB3IL1 LPCAT3 SH3BP2 ZNF558 RNF39 EFEMP1 GXYLT2 ISM1 CREBZF APP PPP1R15B POGZ FGF12 PDE10A UBAP2L MINDY2 NKX6-1 PARD6G MYO7B SLC25A3 ADAMTS14 CCDC167 HOXA5 MFSD2A GPR19 RAPGEF5 FOXP1 HBEGF ACTRT3 RAC2 NPR2 LPIN2 MCL1 SLC30A4 TTC23 TTC19 PRXL2A THBS1 ZMYND19 NUF2 TRAF3IP2 NR5A2 POLH HACD1 LGALS8 FASN ENDOD1 PTPRJ DLG1 LYPD1 DGKE PIP5K1A DDR2 GOLGA5 NFIA RNF180 ZNF695 SFPQ PIP5KL1 LPAR6 MYO1D NR3C1 SCLY PRPF3 HEG1 NQO1 CDKN1A ZNF48 PLCG2 TSLP MANSC1 JADE2 MAGOH FGFBP3 DDX24 ZYX MGAT5 LONP1 ARL8A PTBP1 MKX SPECC1 AKR1B1 BICD2 OSBPL6 CCPG1 RPS6KA2 RCN1 PAX9 THOC5 GPT2 NRROS SIDT2 DNAJC14 EFNB1 CDYL2 RARB CAND2 KANSL2 CTPS1 FAR2 PML MSTO1 LARP1 TRIM69 AGK DRD2 ADIPOR1 TRIM9 PRKACB APOBEC3A SLC38A1 SLC35F1 ZDHHC15 HOMER2 CDC45 AGO4 KCND1 GRIN2A LOC102724197 GUCD1 HNRNPA1 NFATC2 NUDT19 GPHRA LRIG1 HLX HPDL PKIB TOX2 DUSP16 RBM17 OSTF1 MMP24 XBP1 RAN MBNL2 IGFBP7 NT5E F12 HOXA1 TNFSF9 C1RL ZNF844 FBLIM1 SCARF2 MPPE1 LIPA RPS6KL1 SOX4 SIPA1L2 NUCKS1 USP47 CHST6 PNRC1 CD46 S100Z ZNF512 LIMD2 ALDH1A3 DMXL2 RANBP1 ETHE1 C1R SCG2 PTK2 CLASP1 GOLM1 ALDH1L2 LGMN ANKRD33B SNTB1 ARL10 CITED4 CYFIP2 KIAA1191 UBASH3B SPIRE2 ATP11A SPR PTPRB PLAT HJURP RPF1 ARHGDIB HS6ST1 UACA WNT5A CAMK2N1 PCDHAC2 NUDT11 JUP GRAMD1A CERS2 CAT MEX3B ZNF26 NOTCH4 PCK2 ASPM SOX5 FBRSL1 CARF ZBTB46 VPS72 ATP7A RIPK4 ADSS2 TUBA1B ST6GAL1 CT45A5 PTPRH FDPS PLCB1 KLF16 TRABD2A SCN5A IL17D CTSS NOVA1 PPFIA3 KLHL36 YBX1 SHC4 NUDT10 HLA-DMB HIKESHI TDRD3 METTL13 HSBP1 IFT81 CHRDL1 KCNG1 MFSD6 KMT5A PHACTR4 ASNS ORC6 ZHX1 GTPBP1 RTL9 ECPAS NBPF12 NREP HLA-DPA1 PLTP TTN TTC12 DHRS3 ACTR6 ADGRE1 CPVL OTULINL OAZ2 CKS1B C10orf88 CERS4 BID UCHL1 TMEM145 ETV6 ADAM19 ERVMER34-1 ARHGAP26 SOX9 SOBP TIMMDC1 BBS2 PTCHD4 RNF125 COL5A2 FLG ARNT2 SSC5D DAAM2 MID1IP1 FN3K CHAC1 STRIP2 ADAM17 LYPD6 EXT1 ADCY1 TGFA CCDC89 ZDHHC6 CORO2B NIBAN2 LTAP1 IFI16 YTHDF2 DCHS1 QSOX1 ALPK3 SIX1 IFIT2 SLC25A29 PAX6 BIN1 APBB2 DENND4B SMIM10 RNF152 ATP1A3 HMOX1 CLN5 ZNF462 YEATS2 TMEM131 HOXA4 PTPRN SCNM1 TNC WARS1 ZNF227 ADTRP FAM120B TRIM13 ANKLE2 GALNT6 KLHL23 NVL SIAH2 CNKSR2 ZNF98 ADGRL2 DOCK11 MSL1 HNRNPAB KIF14 LRP6 GFUS IRF2 TAFA2 LITAF CHODL TMSB15A FAM107B CYP27C1 STX2 ST3GAL4 ELAVL1 KTI12 AMIGO1 LTBP4 TET2 TMEM229B PSG5 SLC43A1 FERMT2 CCND3 NUP107 ATP5F1B RAP1B CGNL1 CEBPB TTC3 ATF4 FBXO16 RNF41 GPI ZHX2 VRK1 RNPEP ETFB PRICKLE2 FBN2 RGS16 HLA-DMA SLC9A7 ARRB1 RHEBL1 TMEM50B PCDH19 KCNJ8 ZNF346 MAP2K5 SUV39H2 TOP3B HIPK3 ZNF100 CA11 HOPX LCA5 BSN NIPAL4 WDR41 ZMYND11 GALNT18 ZNF281 SLC44A5 TOB2 CACNG7 CASP7 B3GALNT1 COL13A1 EIF4ENIF1 PLA2G4C MYO5C IPO9 RMDN2 CCN4 UCHL5 BTN3A3 FCHSD1 SGK1 LNPEP HNRNPU NBPF9 LRCH3 DEPTOR ERP29 PCGF1 RPLP0 MARS2 NCAPG SV2A GABARAPL2 PDSS2 BAZ2B HLA-DRA SPTAN1 IL10RB TP53BP2 ARPC5 EPB41L4A CFAP45 ZNF496 SREBF2 CTXN1 PPTC7 RFC5 LPAR3 RUNX3 ZNF813 ZFP90 HAS3 CEP170 PAWR WWTR1 PTPRE HLA-DQA1 SEMA7A DIAPH3 EYA1 REV3L HES1 CDR2L UCK2 ELOVL6 CAPN5 ZFPM2 AKAP8L RNF207 USP36 EXOSC9 ADARB1 CDH6 ADAMTS12 PTMA INO80C CBS PLGRKT GOLGA7B ARC PFKFB3 ADPRH BLVRB PCDHB10 ASTN1 CHML SLITRK6 AASS ACADSB AACS EFNB2 TPM3 GTF3C5 SESN1 POGK CAMSAP1 PALLD MXI1 ARMCX2 LARP4B SLC6A6 NHLH2 GPER1 PRKAA2 FZD4 LMO4 ADSL RETREG1 CCT2 SOX13 C12orf75 ZNF257 FCRLA KNTC1 CHTOP THOC3 ITSN2 SSX2IP GABARAPL1 IL1RAP ECM1 CSRNP1 C6orf89 MED22 LRP8 HFE HLA-F GPR161 DLX1 ADORA2B INPP5F DOCK1 NRXN3 KIAA1549 SERBP1 APLP1 SLC2A3 GNB1 CCDC59 BBC3 GYPC CPEB1 NUP188 TMEM200C NOC4L SNAPIN CALCB RNF220 COL27A1 SLC2A11 SRD5A1 RHEB ZNF525 KBTBD8 HTR7 WNK1 CENPF FAM171A1 ARRDC4 SLC39A9 RIPK2 DCAKD PIANP APBA1 SMARCD1 FGF13 GPRIN1 INAVA MGST1 LSM11 KIF21A PGAP4 MELK EIF3D PTK7 MGLL PTPDC1 SLC41A1 G0S2 ANAPC7 KHDRBS3 SMAD3 HLA-DRB5 BLK RTL10 CD33 ADA STXBP6 TMEM63B HPS4 SLC2A12 TFAP2A TRIM36 TUBB4B SNRPD3 FOXJ2 CPQ SOCS7 PCDHB3 BAG1 NASP NHERF1 GPSM3 USP43 HAUS6 SLC43A3 JDP2 ZWINT TGFBR2 SP140L DHCR24 SF3B4 ACVR1C SP110 ZSCAN16 S100A10 PPIB HSPA14 USP1 ZNF829 SET STIL USF1 UHRF1 GRIN2B PLAAT3 C12orf57 FBXO32 DBNDD1 SLC66A3 DHRS12 C1S NFASC SMARCA2 HIBADH HOXA3 CD59 MED15 FHL2 IGFBP1 ADGRB2 SAGE1 IDI1 ASAP3 SASH1 GLUL BRI3BP HAPLN3 RAB15 HLA-DPB1 HNRNPA0 BEND5 ATP11C MAPRE3 TRIP13 ARHGEF26 TPCN1 RIMS2 LUZP2 SEPHS1 PRCP CMTM7 TMSB10 SNRPB COPS5 AGTPBP1 CLSTN2 VAMP5 IQGAP3 ANGPTL2 GTF2H3 DYRK2 DISP1 ZNF219 PSAT1 MDC1 UBE2N C1QTNF1 MCOLN3 MINAR1 NLRP3 JPH1 ATF3 MATN2 C2CD2 CLMP SLC7A11 UBL3 NKAP AXL RBM8A YWHAG SYP TIE1 ARHGAP22 PABPC4 MSI2 TBC1D16 OAZ1 APOL6 GPRC5A MARVELD1 NSD2 WLS DYM TCF3 LRATD2 RBM25 TRPV4 LHX9 ARF1 PCDH1 SCN9A PXK CEP70 ITPR2 TMEM67 CHST11 FOXK2 TPPP NOTCH1 CMTM4 MAP3K15 ILF2 RASAL2 HLF SCARB1 KRT80 TNFRSF25 EMC3 EMILIN1 ENPEP CDK5R2 ZNF629 GABPA HECA RRAGD FOXG1 MAPKAPK2 NEMP1 POMGNT2 PCYT1B FEM1C CTSV LIN9 PGAM5 ZNF367 IVNS1ABP TOMM34 BTN2A2 SFMBT2 ARHGAP31 NMNAT2 PTCHD1 MEIS2 UAP1 NXPH4 STAT5A LYRM1 MATCAP2 PHACTR1 HDGF SAMD5 MAPT AHR B3GALNT2 MLLT11 APH1A KDM2B CCDC40 AVEN MAP3K3 STAMBP MTHFD2 MMD NUP214 GPC4 DAZAP1 ZNF93 KLF11 EPHB1 PROSER2 IFITM3 UNG DAXX RAB9B PRSS21 CKAP4 PYGO2 MT1F GPR85 SGPL1 ITGB8 S1PR2 TRIM11 OSBPL8 TCHP ARHGEF2 NEFL LRRFIP1 UBTD1 NRG2 MMAB FAM89A TOX3 IGIP TERT DIPK2A PRCC CEP41 TANC1 POU3F2 FDFT1 NFX1 SYT11 ACVR1 CLSTN3 FABP6 HSD17B4 LSS MRPS2 IPO5 CSRP1 SAV1 HAX1 SCRN1 SEMA3D ZNF706 ANP32B EDA MRPL9 MAN1A2 SEMA3C KDM1B RBPMS2 TIMELESS CIT ADAR FHL1 SPNS2 MCM10 FUT2 RGS2 TAGLN2 PLPPR4 APOBEC3B C1orf216 HADH ZNF841 EZR MTX1 SLFN11 FADS2 ZNF493 NETO2 ST8SIA2 YWHAH MILR1 SPRY4 GLRX2 ADORA1 PAM XTBD1 ERC1 KIRREL3 ACTG1 EPHA5 VIPAS39 RNF150 SYNGR1 RPRD2 TDRKH CAPG GATAD2A FYB1 ZNF716 EGR1 IFFO2 TMEM201 LIMK2 INSR PCBP2 CCDC181 PEAK1 SYDE2 CA12 CPNE2 GPR156 GPC6 ZNF473 HSPA1A MRPL24 NOM1 PRAME YPEL2 SRSF11 TTC7B USP3 TMEM127 ARHGAP30 CDK4 SYNC ID1 ANKZF1 PPFIBP1 SLC12A8 IGFBP4 ACO1 RTN1 CMTM6 PDK3 TMEM59 KYNU FOXO1 FBXO36 ZNF229 ARMH4 RAB38 MORN4 C17orf58 AKNA COL1A1 GLT8D1 SLCO5A1 BEX2 KRT14 ERAP2 CALR GJA3 GTF2I CD55 ESS2 TUFT1 SNTA1 ERC2 TCOF1 EP400 C3orf70 AGTR1 COL8A1 TMPPE PAPPA2 TUBA1C CAPN2 HIVEP3 H3-3A RGMB ATP6V1A GALC DYSF PCDHA9 RACGAP1 TMEM62 ADAM15 MTRF1 SLCO4A1 CYP1A1 RASSF3 TLR2 DGKG CCDC112 BBS12 FLG2 MT1A FSTL1 SEC23IP MID2 CLK2 KIAA1549L IL1A SMAD2 KIAA0513 ABRACL CYB561 TRPM4 RAB35 PCDHB2 MEF2C MEX3D SUSD5 FAT3 ZSCAN31 TRAPPC9 JHY S100A16 USF3 RALGPS2 ANKRD1 ANXA6 NDRG3 TRIM62 SIMC1 ARID2 MYO18A SHMT2 FST ZNF726 POLR1E ITGB5 SYNE1 VPS29 STOX2 ZNF701 CDK2 PTGR1 NTPCR SYNJ1 KLHL13 ERRFI1 FAM168A PLXNA2 CPSF6 FECH FMR1 PGCKA1 PRDM6 XPOT IRF2BPL MYO1B TST HOXB7 RGS9 ELMOD1 SLC38A2 H4C8 ANKMY2 ZCCHC8 SESN3 MPZL1 UBALD2 PPFIA2 ZNF404 PDE8B UBAC2 PSD3 PITRM1 PHGDH PARP1 BMAL1 ATP6V0A2 FUS VAX1 ORC1 STK39 PDSS1 RHBDF2 GBP1 HLA-E PDE8A NUP210 EGR2 ZNF492 CLMN RIMKLB TRPC3 ARID3B JPT1 VASH2 RCAN1 TWSG1 SLC39A11 ADGRL3 STK33 NTNG1 MOAP1 METTL1 ZNF682 LONRF1 DACT1 TMPO IFT20 MEIS3 SNAP25 GRIK2 PPDPF MT1M ZNF660 B4GALT3 FAM8A1 YBEY GPM6B PLEKHO1 MMP16 AGBL5 SPECC1L YWHAZ UBAP2 DDO PRKCH SLC6A9 OTUB2 PPP1R12A ACTA2 PLCE1 CALD1 ZNF836 CCDC88C PGPEP1 AR FLRT3 YTHDF1 SRGAP3 C2orf81 S100A11 NAAA BTN3A2 SPANXN3 PA2G4 KLF13 TNFRSF10C BCAS3 S1PR3 TRAF5 AKR1C2 DAB2 ZNF503 HSPA1L EBP TMEM165 FMNL2 ADAMTS9 ETV3 DDR1 BEX4 ACACB TANGO6 IRX3 IMPDH1 OLFM2 CYBRD1 LACC1 LPCAT2 MYO1E CNTN1 BTN3A1 ZNF577 SLC25A20 CENPB KLF6 LOX PDK2 RIMKLA UMAD1 SLC8A1 GPHRB PIEZO2 SRGAP1 PPARA SOX11 SMAP2 ZCCHC18 POC1B

Column: NIHMS1795992-supplement-4.xlsx-501mel_ARID2_KO_Upregulated-Gene__name
Caption: To address the functionality of these clusters, we divided all expressed genes in SKmel147 (**Table S3**)
Genes (2164): LLGL1 CTNNB1 QPCTL LACTB H3-3B GPD1L TTYH3 HLA-DPA1 GTF3A RBMX2 FUCA1 WDTC1 STN1 PDSS2 TAP1 RBM27 KDM1B SLC9A8 MAPK11 MCRIP2 HSPA1B EPHX1 RPS27L SRP14 MCM3 TYW1 TBC1D5 KDM4B RASD2 CPNE3 CYSTM1 DOP1B PDE4B MRPL22 EPS8 DSTN SUGT1 KIF2C RBBP9 GPAT4 SPRYD3 IFT172 BPGM NR4A1 MACF1 PLD3 ATP6AP2 BIN3 PPP2R5D MKRN3 VWA8 SSH1 ATP5F1E TNS2 LRPAP1 ANKS1B CTSB SHC4 E2F1 TLE6 NXT1 DCAF16 RAP2C SGTA CDKAL1 SMIM10 ZBTB33 MAPKBP1 ECD FAM184A B4GALT5 RBM26 SOS1 SUCLG1 BTBD9 MRPL2 SPAST SRP68 RORA PCSK1N LY6G5B MAPK8IP2 GADD45GIP1 IL1RAPL1 GPATCH1 DEPDC5 PSENEN ZNF555 ZDHHC18 SYNGR2 IFFO2 ARHGAP23 SNX33 ARL3 BCKDHB MGAT1 CALM3 PRKDC TRIM26 LRFN3 CARF COG5 PIAS1 LY6E MAGT1 CYC1 ZWILCH CDK5R2 TJP1 AKAP7 EFNA3 TPGS2 DPH6 DTNB WDFY2 LAMA5 MYH9 ZMIZ1 TRMT2B ZFTRAF1 FAM161A AIFM1 IGSF3 PWWP2B COX6A1 GPI RGL2 MKI67 SLC16A6 ANKRD10 MCM4 PEX6 ADAM11 CCDC61 BTN3A1 GAPDH ARMC7 TSPYL4 DAAM2 PRELID1 BTN2A2 RUVBL2 STAT5B CAPS SIPA1L3 PLP1 PRDM15 CNOT6 CENPM ZNF585B MMS22L CAPG TGDS MOGS ETHE1 APOO CFAP36 TTLL4 ZNF251 TOB1 ILRUN NPC1 KHDC4 CCDC106 HLA-DMA NAA20 GNB1L AKT2 SLC25A42 NDUFAF4 TTC7A SOX12 EIF2B4 NCAPH2 SOCS5 BOP1 INPP5F ZCCHC3 B3GAT3 TSLIG3C LRBA MRPL15 RNFT2 CEP41 PGPEP1 TCEA2 BCAT2 ISOC2 DLG2 BCAS3 LENG8 TAF7 FAM110A S100A1 PARP9 PCM1 ERGIC1 SOX8 SDC3 ITM2B TMEM240 PABPC1L PTPRU KIAA0930 DCXR PPP1R3B LHFPL6 SMARCA4 RALGAPB FDXR ERLEC1 GYG2 ENGASE ZNF17 TRIM62 MPI MTG2 SUPT20H PRDM7 MED25 MAPK9 SBK1 HSD17B10 ENOX2 JMJD7-PLA2G4B PXYLP1 FAM114A2 IRF3 ARMC2 COLGALT2 ZNF346 ITPKC TECR RETSAT YIPF6 SLC25A37 KAT2A MID1 ZNF136 UQCRFS1 ADAM10 NUDCD2 PLEC ZNF48 COLEC11 POLDIP2 FANCI UBA2 GKAP1 NELFCD G3BP1 SLCO4A1 LPIN3 SCML4 CCDC126 COQ3 CHRNA7 FDFT1 SNRNP25 EXOC2 CNEP1R1 KPNB1 TPX2 RHOBTB2 YIPF3 ACOT13 ADGRB3 CKAP2 UBR1 MED8 PRDX4 NUDT3 NDUFA1 PIGU FKBP5 URI1 EIF3K HDAC8 QRSL1 RNF19B RGS20 VPS39 WDPCP DEDD2 POMT1 TMED9 TUBGCP4 EIF2AK4 EPAS1 TARS2 ERI3 PRELID3B CISH WWOX YTHDF1 UBE2Q2 KCNS3 EZH1 ZNF460 MTIF3 SH3BP5 DGCR2 IDUA CTNNA1 GSK3A MTMR9 NBEA HMGXB3 ATP1A3 LIMS1 QPCT MKKS ALDH1L1 PTTG1 L3MBTL1 SLC2A1 MED12 SAP18 YWHAZ CERS4 CCNDBP1 PRMT2IP DDRGK1 UBE3A ENO2 MIDN ACSL3 MANEAL TRMT9B POFUT3 ARID3B SKIC8 PAK4 TNKS MORF4L2 TPMT PNKD TYRO3 ZNF805 KCND1 CDAN1 CCDC150 ARNT2 ICA1L SEMA6D DYNLRB1 RSRP1 WDR62 DIAPH2 SH2B1 XPNPEP1 FBXL16 ATP11A ADARB1 SUCLA2 ZKSCAN8 COX6B1 PMM1 PPM1B PDZD4 DHRS11 VPS9D1 ZYG11B PREPL FOXO6 TBC1D2B TIMM17B AGPAT1 GCDH REPS1 POLH PEAK1 CACHD1 DSCC1 TOMM40 PHACTR1 CBR4 EID2 ARL8A TCERG1 TUBB3 HSPBP1 TBX3 AEN NFS1 NANOS1 SAP30BP ARL17A AKR7A2 GNG7 CACNA1H NSMCE3 CRNKL1 GPR137B KIAA1328 PERM1 GGCX EIF3CL SOBP PLK3 RPS4Y1 DPYSL5 DDX3Y PDLIM7 TMEM151A TCF19 PCNA EHD2 RUNX3 CDPF1 MAN2B2 TMEM161B POPDC1 MAN2C1 ZMAT5 SEC11C HNRNPUL1 CYP27A1 STX7 TBC1D22B GPSM2 EEIG2 TMEM62 PPP3CC MICAL2 ZBTB8B CHRNA5 HEATR5B LITAF TMEM106C PDLIM2 BTBD3 ERLIN2 KIAA1549 MYOZ2 FAM171A2 PAEP TYK2 ROMO1 FAM219B METTL5 MICU2 GUSB YIPF2 ACTN4 GREB1 IPO8 ITPKB TRPC4AP CCDC97 MYO5A VPS28 AURKA ZNF569 STRN4 AGL ZFP62 XPO4 SPG11 INPP5A BCLAF3 NCOA3 RBBP7 PRTG TCP1 ARID3A GSTM1 PPFIA3 SERINC2 TOM1L2 SPAG9 TOP2A HLA-A ERGIC3 DENND4A CPNE5 PLD1 RPUSD2 CCHCR1 NHP2 RADX RWDD2A TCEAL8 SHKBP1 RDH14 XAGE1B NPHP4 RAD23A NSD3 RMND5B PPOX DLD RNPEPL1 MYO9A PIN4 SLC48A1 TMCC2 DST ZNF559 ADGRG1 SNX10 BECN1 NUDT16L1 MCAM LCMT1 GRN UGGT2 PTK7 BABAM2 CLTB RPN2 ATP6V1G2 BUB1B GALM FANCL VPS13B NDUFB9 COG3 SMG9 ZNF706 AGBL5 NDUFS1 MPHOSPH8 CLINT1 TFAP2A POLR3GL NLRP2 LLGL2 MGRN1 ZNF551 KIZ EMP1 ZNF318 PIGB TMEM120A MPP1 BORA PXN DGAT1 CSTF2 LIPA TMEM145 RALGAPA2 PICK1 MRPS18B EXOC3 MMUT HPF1 MMD RXRB BCAR3 TBC1D9B HMGB1 CHRFAM7A TNFRSF19 ZNF254 PRDX2 GLB1L TPPP SSX4 ADIPOR1 TTC19 SEMA7A SMOX SMTN TLN2 OLFM2 ATP5MC3 SFXN2 DZIP3 CNPPD1 PSMA7 LONRF1 RAB27A YPEL5 ZNF302 LRRC45 GARRE1 CD109 CHP1 DSTYK ATPSCKMT ACAP3 FANCA PLCB4 GCFC2 C6orf89 NFU1 DCAKD CHN1 PHLDB3 BSN CYGB VPS26C GGH TUBG1 SCN8A ZSWIM9 TLCD4 DAZ1 CUL7 PROSER3 RNF182 PRADC1 ERO1A CPXM1 AKTIP TRIO SSX2B UBAC1 XPO7 DCTN1 SEMA4G GTPBP1 MEGF8 KXD1 FBXL15 DDR1 EIF6 ITM2A PPP2R5A HSPA1A VARS1 RMDN3 TBC1D2 SKA2 NAGK FIG4 RAD54L SPTBN4 MSI1 ACO2 MRS2 NUCB2 ZNF875 MTMR10 SLC26A2 TMEM214 FOXO4 MINAR1 XRCC1 DCAF15 NCKIPSD TBC1D7 DGKQ MAP3K10 C10orf90 FBXL2 CD99 PRKD2 SLC29A1 RBM3 TBCC PPP2R1A POLR3D ZNF772 CNP GPRIN3 RPS16 FAM3A PNPT1 ZCCHC2 NHERF1 CIB2 NUP58 SHB EXOC6B PRKX AARS2 SERF2 DNAAF9 EIF3G NDUFS6 SLC25A10 USP34 MGAT4B TRIM45 DNASE2B DLG1 NAV2 GTF3C2 NT5C3B CHAMP1 HDAC1 NHSL3 NOSIP FRMD5 ARHGAP18 DTD1 CASZ1 FERMT2 SCD PPARD MSN EFR3B WDR47 YIF1A ZDHHC11B FKBP1C RABGAP1L LRCH1 GNPTAB WDR54 RFT1 UBLCP1 PPP1R7 VPS16 TFPT MBTPS2 MAML3 TAB3 GOLGA6L4 RAB26 SCAPER PIM1 FBXO22 GTF2F2 KLHDC8B GOLGA7B ATP10A PPIP5K1 PSMD8 RGS14 YPEL1 AK9 TMX4 FITM2 SSH3 BICDL1 PHB1 CPSF3 GOLGA8A CPLANE1 TIMP2 PASK APBA2 NEDD9 ST3GAL5 LRRC57 P4HA2 SHMT1 LNPK MIEN1 FABP7 ATP2B4 QDPR PRKCSH BNIP3L ZBTB37 SLC27A1 PKNOX2 PDLIM3 ZNF880 VPS54 UBE2V1 DENND2A ZNF573 NICN1 COX7A2L UQCC5 C22orf39 SDCBP ZNF512 SYNPO2 TMEM230 MAD2L1 BTN3A2 PHC2 VPS13D GLRX3 CSNK2A1 KLHDC3 XRRA1 GINS1 DHRSX FBXO48 PLPBP ACOT7 PNO1 DNAJC27 UBAC2 GPR157 NUDT12 HS1BP3 MTSS2 PCLAF ATP1B2 MGST3 STK4 SLC25A24 VPS4A CENPI ARHGAP11A ERVK3-1 NPM1 BRD9 IPO5 WDCP DBNDD1 SMIM26 FMN1 ARMCX3 HEY1 SAMD10 STX12 SCRIB RNF130 DIS3L POU3F1 MIGA1 HCN3 PRKAR1A DYNC1I1 KIFC1 TIPIN BBS4 PARP4 PTCH1 ITGA6 REPS2 ADCK2 CABP1 ZNF470 ITGB1BP1 PCGF5 SAMD4B P4HB GPATCH11 PRDM9 BIRC6 COG6 PPP6R1 HLA-C FHOD1 SPPL2A MCEE CLEC11A GNA11 TM9SF2 BHLHE41 SLC39A7 HHAT GOLM2 DPP8 ZNF738 PNPLA6 MPC1 LAMP2 MVB12B HMGN4 FBXW4 CAPN1 ERC1 ZNF699 BIRC5 CANX LIMK2 COMTD1 VPS36 DIRAS1 PTPN9 ETFA ASAH1 RPS5 CLPTM1L VAMP2 DIPK1B ZNF678 SCAF1 ZNF530 PKM ATF6B GLCE MMGT1 SCG2 SPSB1 PI4KA SPRYD7 SPARC MAGED2 RCBTB2 HES4 UBE2A CPVL ALMS1 DPF1 NDN GIT1 DMXL2 SORT1 MTMR14 NSFL1C COPE RACGAP1 KDELR1 PSAP DAZ3 WDR76 RALY ZNF304 BLOC1S6 GSTO1 USP39 TNIK VGF C12orf76 TSPAN6 BAHD1 TCEAL9 EXOC6 RFFL ZNF71 NRTN CBX1 POLD1 SPATA13 CEP104 TOM1 RTL8C DVL1 CTSA PI4KB CCDC167 FNBP1L UPF3A ACSS2 CPD IMMT PREP ARHGEF10L PDCL3 IDH3B DHFR2 ZFP41 PHIP ADAM17 CIBAR1 HR KIF4A KHK TBC1D8B PLEKHF1 TIGD6 FOXP4 RARS2 NAGA STXBP5 ATAT1 CHMP2A PHF1 HK2 LINGO1 LRMDA TSPAN14 RPL26L1 GTPBP6 SHFL NDUFA3 RBM41 PFKL INTS8 ZNF611 KIF13A SH3PXD2B GPRIN1 CHMP7 SLC66A3 ACOT8 MAGEB6 PIK3CB ITGAX RASSF2 ITGA10 PPP1R11 CDKN3 GPKOW PLEKHJ1 NMT1 ME2 RHOQ CYB5A ABHD12 IDH3G SUPT5H NBAS MRPL37 RAB6B GSTM4 PLOD1 GTPBP2 NECAB3 ACP5 APLP1 EEF1E1 FBXO25 EMC4 CLPX SLC25A13 MMP24OS CDS2 ZFAND6 TLNRD1 SELENOW RPL36A AFG1L UQCC1 CRLS1 OST4 STRN TMTC4 SLC46A3 PRC1 MYO18A MAGI3 KATNAL1 ACTG1 TAF9B PLEKHG1 MOSPD2 LZTS1 OIP5 ATP7A CENPT KDM5D NONO BAG6 CABLES2 MRPL33 NSF DMAP1 WDFY3 ACBD4 NOL7 EMILIN2 RHBDF1 COX7A2 PPP1R21 FURIN CYTH1 PEBP1 INSL6 SMYD5 SCN1B PARP16 YIPF1 SMARCE1 CHRNB2 IPO13 AHNAK2 PAFAH1B3 PSMA4 PSMD10 ANAPC16 MICAL1 PCIF1 SLC30A4 MAPK6 MED29 PTCD3 DYM ACADSB PHKA2 TKT RBPMS RTN4RL2 AKR1A1 FZR1 AFTPH POPDC3 SIK1 PIGF ACSL4 PATJ CSNK1A1 MAGED1 POMP MGAT5B PRIM2 PPP2R3B OPLAH NUCB1 MIEF2 CLIP2 FGD6 AP3M1 TDP2 FBXO44 RHPN2 AP3B2 TMEM161A MRPL19 MATCAP1 UCN2 SAMHD1 RBM42 EPB41L5 SCAP DMWD TTC21B GABRA3 MAPK14 BMAL2 FOXN2 PHF6 OFD1 SCRN3 MT-ND1 UQCRC2 CSE1L TM9SF4 UBA1 SAE1 OTUD3 FBL MCM8 SUV39H1 MAPK3 SUPT7L SMAD9 SLC25A14 ACADS ZNF35 TGFBR3 MVB12A MEA1 TUBB2B FNDC3A MED9 RASGRP1 CLN5 PEX11A FHIP2B GLIS2 ADAM9 KIF3C SH3KBP1 CAPN2 PARP6 TRPV2 SGSH LPAR6 LEMD2 PLB1 HNRNPAB ZNF449 EDNRB RAB4A CSNK2A3 ZSCAN9 CAPS2 LURAP1 FGF13 ERRFI1 SH3YL1 CLCC1 EMC7 GAK BAHCC1 BAIAP2 C19orf47 DNMBP TDRD3 TTC13 GADD45B SIL1 NDUFB3 C6orf136 PLEKHH2 AP1B1 UTP14C UFSP2 CTNNA2 NAPG STX10 ARHGAP33 WSCD1 TCEAL4 CIC BRD7 MAP2K1 NDUFS7 CAMTA2 HMGCL ASMTL ARMH3 RIPK4 HAGH RTN4IP1 PTPRF CD320 GRHL1 KCNJ10 DDX39B OAT NUP210 RNF24 SLC23A2 STMN1 ADCY6 EIF4EBP1 PIK3C2B RCBTB1 TMC6 OCRL ZNF891 WASHC3 CDK17 METRN ECE1 MRPS25 TBCB C1orf198 GRK5 PPP1CB CLYBL SNRPB HMG20B ATP5PO FAM120C MYBL1 ZFAND3 ERCC1 NDUFAF1 CMTR1 TNFRSF21 GPR180 TMEM160 LSM3 CD99L2 PPIB RNPC3 MAU2 ANXA4 SLC36A1 CRTC3 FAN1 SLC6A6 AHI1 PNPLA4 PUDP EML2 NSMCE1 GPSM3 AGRN ZNF264 NEO1 DDX41 FARP1 DYNC2LI1 FHIP1A SNRPD2 NIPSNAP2 STEEP1 MRPS31 DOCK7 ZNF587 RP1L1 THAP9 PYGB TECPR1 ISYNA1 TEAD3 PDIA3 AGFG2 CYB5R3 TUBB2A ENTPD7 CA8 ARSK ATP5MC1 PARP1 PIR ARFGEF2 ZMYM3 TSPAN33 POLR1G NEU1 CPSF1 ADISSP PDZD11 CBFA2T3 HACD3 TMEM170B TXNDC16 MPZL1 RBCK1 PECR DAZ4 GOLGA6L9 GLUL TSPAN15 KAT6A TRAPPC12 TMEM94 PCDH15 NCOA6 CPAP TEX261 CELSR2 PCBP1 NOP56 DCLK2 GBA2 CCT5 SLC30A6 TROAP XTBD1 SORBS3 MBP POLR2E CDKN2C THEM6 SKIC2 ZNF417 CROT LRFN1 LRP11 TUBGCP2 KLF13 LGALS3BP SLCO5A1 AGO2 NDFIP2 DNAJB1 SPAG1 HYKK ZCRB1 ZFHX4 KATNBL1 LNX2 ENTPD4 CEP15 R3HCC1 DOP1A SPC24 GPR158 SLC25A53 EIF2D NFKBIE BOD1 ARAP1 LENG1 MCRIP1 PI15 GASK1B PAF1 ZNF75D GGA1 ARIH1 HPCAL1 ENTPD6 KCNAB2 PEDS1 VPS52 NFKBIB NRM DUSP4 RPUSD3 PDE8A STIM1 RTN2 DIAPH3 ZNF580 MAD2L2 GLA AUP1 CHTF18 ZBED8 ITPA USP8 EMC3 DTYMK SPIDR HLA-F ZKSCAN3 WDR46 COQ8B ZNF652 OCA2 NEIL2 MYPOP RB1 ELMO2 CLN3 DNTTIP1 BLVRA SEMA6B NRSN2 ARHGAP35 ZNF823 VAMP7 TRIP4 HEXA PPP5C TSPAN4 DHX34 PLEKHG2 ZNF761 RAB3C SLC22A5 MRPS10 DYNC1LI2 KIF1B DCT ZNF543 PTDSS2 GNB5 LAS1L LRCH4 KIF13B HEY2 C11orf68 ZNF620 TSPAN17 FAM222B TRIM69 VAMP1 MDH1 HS3ST1 PRMT7 TBC1D8 OAZ2 ANO8 CILK1 TRIM28 SLC25A23 PPP1R37 HCN2 NDST1 TCIRG1 HECTD3 TTBK2 NENF TRAP1 ENHO RTF1 TIGD7 DAZ2 GM2A LATS2 ZNF547 AP3M2 PLCG1 PIGL TANC2 MXD3 RAB10 CDK5RAP1 ALG13 PDK2 POMGNT2 CBX7 TMEM229B HSBP1 CCDC22 ABHD2 MCTS1 KCTD7 TBC1D17 MYO1D ZSCAN29 TRMT61B HERC2 SPTBN1 CELF5 NAPB CIAO3 NLRC5 SMAP1 ELMOD3 PTPRA ATP5IF1 KBTBD6 MRPS7 EPN1 MAP1S DSN1 FICD TMC7 NAT16 PLCB1 LIG1 ABHD17C ALDH4A1 RNF144A STAU1 FKBP11 ATP13A2 ARGLU1 MFN2 TTC32 RNF166 CTSH SNTB1 ZNF181 NAT14 STARD5 DHRS1 JMJD6 FKBP1A ZNF700 ZNF526 LYST MYO9B TPM1 KANK2 NGRN EYA4 MFSD12 TSC22D1 RNF181 CASC3 RTL8A ZIC5 KLHDC4 LUC7L3 CCDC9B FZD6 PLAGL2 LDLRAP1 PIN1 BCL7C CES3 DEF8 PIGT SLC5A4 COPG1 MDH2 NDUFB7 MYO10 POMGNT1 UPF3B ZBTB46 MAP2K4 CCNB2 MRPS18A RAB8B UQCR10 FOSL2 SDC4 MYO6 CEP89 ZNF419 AKAP11 NDUFAF5 AP2A1 UBE3D RTN4 CLK4 BMP1 HOXB7 DEF6 DENR CDC42EP3 KIF16B SMS MRPS12 BRSK1 PRICKLE4 HEMK1 B4GALT7 ATP13A1 ITGB8 TRMT6 SLC37A1 POP4 ARRB1 SNX17 RAB11FIP1 KPNA3 GABBR1 PPT2 CARS2 VARS2 SNX3 SLC35E2B CD22 UTY EFCAB7 DCAF11 MAN2B1 SNAP29 ZNF814 CCT7 CCDC146 FN3K CDK12 MIPEP SFXN1 FGFRL1 TENT5C UBE2S CYB5R5 SCRN2 TSHZ3 SMIM29 NIPAL3 CTSZ TIMM50 SSX2 SLC17A5 GDPD5 TPRKB STK35 SLC12A7 PROSER1 ZNF428 H3-5 SMIM8 HADHA ABCD1 KCNB1 BPHL ST6GALNAC2 CADPS GABARAPL2 TRAPPC11 DNAJA4 SUPT3H MFGE8 LMBRD1 NAPRT TIMM8A TP53TG3B UNC45A ZSWIM5 VPS18 NCK2 MDGA1 SNX29 TNIP1 ITPR2 GPC5 FAM199X SHARPIN CPNE1 VRK3 HDGFL3 DUSP15 JPH3 BMPR1B SAPCD2 STK3 TTYH2 KIF23 ZNF493 TUBB TP53INP2 PCBD1 GMNN PRPS1 PNKP XAGE1A RSAD1 EOMES ARFGAP1 PDE6D CEP85L ZNF606 ECI2 CTNNBL1 SH2B3 ADRM1 PRPF31 CD276 CDC25B MSH3 COA3 RGS10 PREB LYPD3 COMMD6 ADNP MED4 CDKN2D C2CD2 MAPRE3 LBR CYB5R4 MYDGF EEF1A2 HUWE1 RETREG3 ADCY2 IGSF8 ZC3H13 ZNF512B NUFIP1 SCAND1 UCHL3 BCL9L SRCIN1 RHOB SCARB1 MAPDA MESD EML5 ADA LGALS3 ABHD16A SHANK3 SETDB1 SEMA4B FARSB MAT2A ISG15 KIDINS220 CNN2 SOD2 SLC35B1 ADD2 NRG2 SNX1 RAB11FIP5 CCNC TMEM63B SLC25A6 ANKRD46 UGP2 MARK4 HDAC5 PGM3 MATK NANP OSBPL10 SLAMF1 AHCYL2 ADD1 ROR1 TPK1 SCG3 MAVS PRP4K MAPK4 GSS GALK2 FAM167B ZKSCAN2 USP12 HRK ESD DPM3 PTOV1 MED23 POLB CXXC5 ZFY TRIM13 EXOSC5 F11R INTS10 TMEM164 CENPB AGAP1 ULK3 MRPL57 DLGAP5 SLC25A29 ATG4A AHCY ZDHHC9 OARD1 PDCD5 PSMF1 ZNF621 POFUT1 CLK3 ACAD10 RASA3 ZSCAN22 BCL2L1 EIF1AY CTNNBIP1 CNOT3 IVD DNAJC5 PSME4 TFEB STK24 PDIK1L TENT5A RFC2 PLEKHO2 TNNT1 SDHAF1 ZNF550 PON2 HLA-E RACK1 ACP1 PPP1R12B MAST2 NF2 KCNIP2 PDIA6 ARSA CSAD STARD13 MTBP CMBL FCGR2A TSLIG3A WWP2 SEMA3B DLX4 LRRC1 HMMR HAP1 KPNA5 BRAT1 CAPNS1 ATP1A1 GABRB3 CCND1 CFAP58 ZNF548 FAM124A ESR2 MRPS26 PRKAR2A RCAN3 ZNF418 RANBP3 SLC6A17 TMEM14B AAMDC RNF5 HINT3 RRBP1 MLPH PUM2 MORF4L1 INTS14 PRKCE ELOVL5 COG4 C1GALT1C1 DNM3 PHF20 SNCB NUSAP1 LRRC49 KIAA0319L PEX13 GRK6 ONECUT2 PABIR2 TMED3 APPL1 LARS1 OSBPL7 MSTO1 ATP6V1B2 SPAG5 HAUS5 FLOT2 MBOAT2 PANK2 CNDP1 ITSN2 CENPO PPP1R18 ADAM12 PPP3CB ZNF138 FBXO6 ZNF256 ERCC2 ATP7B LARP1 NPEPL1 ZNF444 FBXO2 CATSPER2 RUFY1 MDC1 GZF1 KMT2B HIGD2A STOML1 UQCRC1 NCOA1 CHCHD3 STMN3 FAF1 RBL1 EMD ARAP2 SLC16A4 ATRN ACSL1 PLCXD1 RHBDF2 TNS1 CBFA2T2 SEC23B TRAPPC9 MTOR SLC26A6 DUSP8 MEX3C JAG1 RAB17 TMEM147 HDAC6 PKN1 TMEM129 OGFR DOCK9 COX6C LIN7B ARHGAP19 SLC30A3 SEMA3F GATD1 IVNS1ABP EIF3C EIF2B3 RAB1A POLA1 MICOS10 KIAA1549L COX5A ATP6V0A1 NXT2 EHBP1 RRM2 LHX4 CTSD RPAP1 ZBED11 NHLRC3 XRN2 IKBKB GPALPP1 MBOAT1 MPC2 ATP6AP1 LDLRAD4 TTC31 TNFAIP3 CLPTM1 SLC26A11 GLI4 CDK16 LSM14A DUSP5 ALG5 MRNIP USP9Y ERI1 CDC16 ANKRD44 RANBP9 AKAP17A PLXNA3 YWHAQ LGALSL RAB11A GEMIN7 KYAT1 YIF1B DUT PTPN18 CKAP2L PRKCD GAREM1 RCN2 ADAMTS17 HTATSF1 SNX9 TSC22D2 ARV1 LMF2 PLEKHA2 BAP1 HIPK1 LPCAT2 GOLGA6L10 DUSP22 BTN2A1 SHANK1 ALDOA HABP4 CHMP4B NDRG3 TRIM9 ZNF140 SCAMP2 RAD52 MAP4K3 DDHD2 CCDC47 POR ARHGDIA ZNF337 TMOD2 BMF COX7B SIRT2 GFPT1 SEMA4F GOSR2 COTL1 VPS37A CPLX1 HDAC10 STAMBP MAN2A2 USF2 RNASEH2A CADM4 NELFE BEX3 KLC4 PRPF6 CCDC124 USP53 ZNF726 RFNG ERBB3 BIVM CUTA NCBP2AS2 ARVCF MRPL28 RNF10 EVA1A ARHGEF4 ZNF527 ICE2 CORO1C ZNF133 SH3PXD2A PACSIN2 PLEKHA5 GOLGA8B CNOT7 ASAP2 EPS15L1 JOSD2 TSPAN3 CPEB4 NOC3L EML4 NSD2 DAPK3 APMAP TBC1D10B UBE2M PCYOX1 MINDY2 CST3 MTRF1 TP53BP1 AUNIP CEMIP PRKD3 PLAT ISM1 HP1BP3 FNIP2 CDC42BPG VASP PSMG4 CHMP3 SMPD2 NOTCH4 PNISR ZNF792 ATOX1 ZNF749 LMNA TCEAL1 MTIF2 HNRNPH2 BLVRB RPS6KA2 SLC25A5 UBL3 KIAA1191 PPP6R2 KPNA2 FAXC PPIL1 HEBP2 YTHDC2 SDHB RNF170 TASP1 NKAP WDR44 NCOA7 C17orf67 MTUS1 KCMF1 HM13 CLMN ASH2L PODXL2 SNRPC PCYOX1L MOB4 DLC1 ODC1 SARS2 IDH3A TOMM34 REEP4 TUBGCP5 RAMAC THAP10 VPS13C LMAN2 HECTD4 UBQLN2 CLIC1 ENTPD1 ARL2BP PDHA1 C19orf12 DUSP10 CDADC1 DAG1 SCP2 HDAC11 LAMB2 GMDS NAV1 PIGZ MKNK2 SLC4A1AP RAD50 RGS7 TUBB4A PTPRJ EGLN1 CNTN1 BCL2A1 SLC9A6 TRAIP RCCD1 LCP1 TAF4 ZNF776 HNRNPA3 RTKN DNAJC15 PLPP3 EZR RAD51 N4BP3 PCMT1 ADAM22 CASP9 BIRC7 ATAD2 BCAP31 MAD2L1BP RABAC1 MED24 TMEM259 TRIM52 ZNF292
